Source: Rummagene, which extracts columns of genes from supplementary tables. Genes are given as human symbols even where the study used another organism, and not in the table's order.

Genes (7): SMAD1, SMAD2, FLI1, NR4A1, E2F1, BHLHE40, HNF4G
Column: 44320_2025_116_MOESM3_ESM.xlsx-data-Table_EV2_siRNA_sequence_and_information; 44320_2025_116_MOESM3_ESM.xlsx-data-Unnamed_1

Genes (56): SMAD4, FLI1, ATF6, SREBF1, BHLHE22, MYC, NR5A1, RARA, HIC1, KLF9, HIF1A, STAT4, RFX5, STAT2, TP53, TEAD4, TFAP2A, PAX8, FOXK2, THAP1, LHX2, FOXM1, E2F4, FOXA1, NR4A1, ZKSCAN1, NFKB1, BHLHE40, FOXO4, KMT2A, HNF4G, FOSL2, NR2F2, SMAD5, ETS2, FOXL2, GLI1, EPAS1, ETS1, RFX1, TP63, EGR1, ATF4, ONECUT1, PAX6, REL, ATF3, KLF4, KLF1, SRF, SOX11, E2F1, ZBTB7A, ELF3, MNT, SMAD1
Column: 44320_2025_116_MOESM6_ESM.xlsx-S3_enzyme_enrichment-source

Genes (157): NR4A1, GREM2, RBPJ, FOXK2, TAGLN, IL11, PAX8, FLI1, GREM1, RB1, PLK1, SMAD4, JUNB, SET, TGFB1, PRKACA, SMAD5, CTCF, AKT3, SP1, INHBA, ATF1, PRKACB, E2F3, CDKN1A, MAPKAPK2, COL1A1, E2F5, TRIM28, BMPR1A, RFX5, RELA, RHOA, ITGA2, ETS2, CREB1, JUN, IL6ST, MMP2, SMARCA4, RNF14, SERPINE2, SFRP2, STAT5A, EGFR, SREBF1, YBX1, PRKG2, SIRT1, CCN2, YAP1, ZBTB7A, RPS6KA1, PPP2CA, AR, FOS, ATF6, NFKB2, ID3, BCL6, MAPK8, STAT5B, HIC1, KLF4, PLAT, FOXA1, FOSL2, AKT1, RUNX1, NR4A2, MMP14, JAK1, TEAD4, SOX9, HDAC1, UBE2I, SIN3A, STAT3, CIITA, ETS1, AURKB, IGF1R, ELF3, ACVR1, CSNK2A1, PTPRG, PRKCZ, RARA, TFAP2A, APEX1, HSPG2, EPAS1, STAT1, ABL1, ATF3, MYC, STAT2, PAX6, KMT2A, AGT, ADAM12, CDK3, HDLBP, COL5A1, FBN1, CREBBP, MET, NR3C1, RPS6KB1, MAP3K8, CDK6, SPARC, ROCK2, SRF, MAPK1, GDF6, CTNNB1, ADGRG1, PLK3, FOXM1, MAP2K1, EGR1, CSNK2A2, CDK1, PDGFD, GATA6, MAPK3, PIK3CA, SMAD3, PDK1, ITGB1, PIK3R1, REL, PTK2, NFATC4, RPS6KA3, ROCK1, KLF9, NFE2L2, SMAD1, COL2A1, SRC, FOXL2, E2F4, RFX1, PPP2CB, TP53, NFKB1, E2F1, PRKG1, FOXO4, FZD5, GLI1, NOTCH1, CHEK1, HNF4G, NR2F2
Column: 44320_2025_116_MOESM7_ESM.xlsx-data-source

Genes (213): RBPJ, ATF1, YAP1, SIRT1, ROCK2, COL7A1, GREM2, E2F4, MAP3K8, SRF, MNT, CDKN1A, E2F5, FOXL2, JAK1, JUN, RPS6KB1, ANXA1, AMIGO2, COL11A1, PIK3CA, SERPINE1, SPARC, TGFBI, AURKB, HDLBP, BCL6, NFKB1, PPP2CB, NFE2L2, MMP2, AKT3, NR2F2, SMAD1, ELF3, INHBA, SPP1, SMAD4, GREM1, FOS, IGF1R, SOX9, MATN3, PLAT, RB1, PIK3R1, FOSL2, ATF6, MAPK3, MET, PRKG1, NFKB2, SFRP1, ITGB1, LAMA3, PLK1, PLK3, ADGRG1, REL, GDF6, GLI1, PXDN, HTRA1, COL1A1, MAPKAPK2, RARA, CSTB, MMP11, EGR1, LGALS1, KLF9, UHMK1, IGFBP3, PDGFC, IL6ST, HMCN1, PAX8, SMAD5, KMT2A, EPAS1, E2F3, CCN2, JUNB, VCAN, FLI1, ECM1, SFRP2, POSTN, STAT1, KLF4, CIITA, TNC, YBX1, SIN3A, EGFR, GATA6, PTK2, RPS6KA1, ADAMTS7, JUP, LOXL2, THBS1, PRKACB, C1QTNF5, CSPG4, NR3C1, AGT, GDF15, MMP14, NR4A1, IGFBP7, SDC4, CREBBP, LTBP3, SREBF1, NFATC4, STAT2, ATF3, SRC, RNF14, E2F1, TFAP2A, HIF1A, STAT5A, ACVR1, PRKCZ, LTBP4, HSPG2, TEAD4, LAMB1, ABL1, CDK6, S100A11, COL1A2, CTSV, BHLHE40, FN1, COL4A1, PAX6, TP53, SET, PRKD1, FOXM1, SERPINE2, STAT5B, CSK, LAMC1, ID3, RFX5, RHOA, FOXA1, COL4A2, SEMA3C, STAT3, RELA, CREB1, ADAM12, SMARCA4, VIM, FZD5, PDK1, ETS2, CHEK1, ROCK1, ADAM19, NR4A2, MAP2K1, COL5A1, PDGFD, IL11, AR, GPC4, FOXK2, S100A6, CDK1, ITGA2, FBN1, SP1, SRGN, PRKACA, SMAD3, MAPK8, NOTCH1, MAPK1, UBE2I, TAGLN, HIC1, TRIM28, HDAC1, RAF1, CSNK2A1, MYC, CDK3, RPS6KA3, FOXO4, COL2A1, ATF4, TGFB1, APEX1, BMPR1A, IGFBP4, CTCF, RUNX1, GDF5, PPP2CA, CTNNB1, ZBTB7A, ITGA11, ETS1, AKT1, STAT4, PTPRG, BGN
Column: 44320_2025_116_MOESM7_ESM.xlsx-data-target

Genes (216): MMP2, ADAM12, PRKG1, REL, FOXK2, PIK3R1, S100A11, STAT1, RFX1, SET, CREB1, SRGN, TP53, PAX8, GDF6, LOXL2, CREBBP, ATF6, CTCF, APEX1, STAT5B, PTK2, NR4A1, GATA6, AMIGO2, PRKACB, SMAD4, E2F3, ABL1, VIM, TAGLN, ITGA2, COL7A1, CTSV, LGALS1, ZBTB7A, HDAC1, SMAD1, CSPG4, GREM2, MET, MAPK8, MNT, STAT5A, AGT, FN1, NFKB1, MAPKAPK2, IGFBP4, ATF1, COL1A1, SMARCA4, HDLBP, E2F5, MAP2K1, AR, UBE2I, MAP3K8, GDF15, SFRP1, PRKD1, TNC, GLI1, HTRA1, MAPK3, HSPG2, STAT4, RBPJ, S100A6, MYC, RELA, ADGRG1, PPP2CA, NR4A2, PTPRG, PRKG2, SFRP2, LAMB1, RPS6KA3, PDGFC, GREM1, BMPR1A, JUNB, AKT1, VCAN, ELF3, FOSL2, BHLHE40, CDK3, SP1, CSNK2A2, RHOA, SERPINE1, PXDN, BGN, CDKN1A, IGFBP7, ADAM19, NOTCH1, NFKB2, KLF4, MAPK1, TFAP2A, RNF14, CSNK2A1, COL4A1, INHBA, ACVR1, STAT2, SDC4, RAF1, IGFBP3, LAMC1, SPARC, ETS2, YBX1, KMT2A, SOX9, SERPINE2, ROCK1, STAT3, ITGA11, HIC1, NFE2L2, FOXO4, CCN2, COL4A2, GDF5, PLK1, TGFB1, FZD5, CDK6, EGFR, E2F1, THBS1, TRIM28, MATN3, GPC4, RB1, ID3, FOS, ATF3, SIRT1, SIN3A, PIK3CA, CTNNB1, HNF4G, IL6ST, CIITA, LTBP4, PLK3, ITGB1, ECM1, PLAT, CSTB, PDGFD, IL11, RARA, PDK1, FBN1, MMP14, IGF1R, NR3C1, SRC, FLI1, AURKB, PRKACA, MMP11, AKT3, KLF9, SMAD5, TGFBI, C1QTNF5, NFATC4, EGR1, YAP1, COL11A1, JUN, TEAD4, ATF4, COL1A2, HIF1A, SMAD3, SPP1, BCL6, COL2A1, ADAMTS7, PAX6, RUNX1, RPS6KB1, JUP, HMCN1, UHMK1, POSTN, COL5A1, SEMA3C, FOXA1, PRKCZ, FOXM1, ROCK2, LTBP3, CHEK1, LAMA3, ETS1, JAK1, ANXA1, SRF, NR2F2, CDK1, EPAS1, FOXL2, RPS6KA1, SREBF1, PPP2CB, E2F4, RFX5
Column: 44320_2025_116_MOESM8_ESM.xlsx-data-node

Genes (15): SMAD1, E2F1, FLI1, SPHK1, GAPDH, IGFBP3, SERPINE1, BHLHE40, ID3, NR4A1, COL1A2, ID2, HNF4G, SMAD7, COL1A1
Column: 44320_2025_116_MOESM11_ESM.xlsx-data-gene

Paper: PMC12322177
